Paper: PMC8474743
Source: Rummagene, which extracts columns of genes from supplementary tables. Genes are given as human symbols even where the study used another organism, and not in the table's order.

Column: 12920_2021_1085_MOESM1_ESM.xls-Table_S2-Unnamed_1
Caption: We used single-sample gene set enrichment analysis (ssGSEA), and calculated the infiltration scores of **1**  Additional file 1. The annotation of 16 immune cells and 13 functions in single-sample gene set enrichment analysis (ssGSEA)
Genes (28): B2M, BACH2, BTLA, CCL16, CCL17, CCL5, CD1A, CD2, CD4, CD40, CD83, CD8A, CLEC4C, CMA1, CXCL10, DDX4, EVI2B, GPR146, HLA-E, IDO1, IFNG, IL12RB2, ITM2C, KLRC1, PDCD1, PMCH, PRF1, VSIR

Column: 12920_2021_1085_MOESM1_ESM.xls-Table_S2-Unnamed_2
Genes (26): BANK1, CCL22, CD19, CD1E, CD226, CD274, CD38, CD58, CD68, CXCL13, CXCR3, GZMA, HLA-A, HSD17B11, IFIT1, KLRF1, LAG3, LAIR2, LAMP3, MS4A2, PLAT, SELP, TBX21, TMPRSS6, TPO, VSIR

Column: 12920_2021_1085_MOESM1_ESM.xls-Table_S2-Unnamed_3
Genes (23): AHR, BLK, CCL1, CCND1, CD160, CD209, CD27, CD70, CD8B, CLEC5A, CTLA4, CTSC, CXCR5, GZMB, HLA-C, IFIT2, KDM6B, LGALS9, SMAD2, TAP1, TGFBR2, THEMIS2, TPSAB1

Column: 12920_2021_1085_MOESM1_ESM.xls-Table_S2-Unnamed_4
Genes (18): BTLA, CCL13, CD244, CD28, CXCL10, CXCL2, CXCR6, CYBB, GLYR1, ICOSLG, IFIT3, IL3RA, LAPTM4B, LGMN, MEGF9, PDCD1LG2, STAT4, TNFRSF9

Column: 12920_2021_1085_MOESM1_ESM.xls-Table_S2-Unnamed_5
Genes (16): CCL14, CD274, CD38, CD40LG, CD79A, CXCL13, FUCA1, GATA3, HLA-DQB1, ICOS, IRF7, MNDA, NECTIN3, PLAUR, SLAMF1, TFRC

Column: 12920_2021_1085_MOESM1_ESM.xls-Table_S2-Unnamed_6
Genes (17): AIM2, CD79B, CD80, CTLA4, CXCL9, F5, GPNMB, HLA-DQB2, ICOS, IL12RB2, IL26, IRF8, ISG20, NLRP12, RNF145, TGFBR3, TNFSF14

Column: 12920_2021_1085_MOESM1_ESM.xls-Table_S2-Unnamed_7
Genes (16): FCRL1, GNLY, HAVCR2, HLA-DQA2, HS3ST2, IL11RA, LILRA4, LTA, MMP7, MX1, NETO2, PADI4, PDCD1LG2, SLAMF1, TIGIT, TNFSF15

Column: 12920_2021_1085_MOESM1_ESM.xls-Table_S2-Unnamed_8
Genes (16): ADAT2, CCL11, CSF2, FCRL3, GZMB, HLA-DQA1, ICAM1, KLRD1, LAG3, LGMN, MX2, PHEX, SELL, TIGIT, TNFRSF18, TNFSF18

Column: 12920_2021_1085_MOESM1_ESM.xls-Table_S2-Unnamed_9
Genes (15): CD70, CHST2, HLA-A, HVCN1, IFNG, IL4I1, IRF4, LAIR1, MMP9, MX2, PLD4, RSAD2, TNFRSF25, TNFSF4, TRANK1

Column: 12920_2021_1085_MOESM1_ESM.xls-Table_S2-Unnamed_10
Genes (14): CTLA4, CXCL9, HLA-DMA, IL12A, IL33, PRKCQ, PTCRA, RALGPS2, TIGIT, TM4SF19, TNFRSF4, TNFSF10, TNFSF8, TNFSF9

Column: 12920_2021_1085_MOESM1_ESM.xls-Table_S2-Unnamed_11
Genes (9): ANXA1, CXCL12, FCRL5, HLA-DOB, ICOSLG, IL12B, NFE2L3, TNFRSF8, TNFSF9

Column: 12920_2021_1085_MOESM1_ESM.xls-Table_S2-Unnamed_12
Genes (8): CXCL10, HLA-DRB1, IRF1, KIR3DL1, LIMA1, SIRPG, TLR2, TNFRSF9

Column: 12920_2021_1085_MOESM1_ESM.xls-Table_S2-Unnamed_13
Genes (8): BMPER, CD86, HFE, IL1R2, LPXN, PLA2G2D, PRF1, TNFSF14

Column: 12920_2021_1085_MOESM1_ESM.xls-Table_S2-Unnamed_14
Genes (7): BMP8A, HLA-B, ICOS, IL2RG, ITGA2, PDCD1, STAT1

Column: 12920_2021_1085_MOESM1_ESM.xls-Table_S2-Unnamed_15
Genes (7): CCL5, CXCL11, HLA-DRB5, HSDL2, LAIR1, MX1, TBX21

Column: 12920_2021_1085_MOESM1_ESM.xls-Table_S2-Unnamed_16
Genes (6): HLA-DOA, HMOX1, HTATIP2, IL21R, LCK, TNFRSF8

Column: 12920_2021_1085_MOESM1_ESM.xls-Table_S2-Unnamed_17
Genes (6): CD276, FKBP1A, HLA-DPB1, IL17B, TNFSF15, TRAF3IP3

Column: 12920_2021_1085_MOESM1_ESM.xls-Table_S2-Unnamed_18
Genes (6): CD86, HLA-DRA, TIGIT, TIRAP, TNFRSF14, TNFRSF9

Column: 12920_2021_1085_MOESM1_ESM.xls-Table_S2-Unnamed_19
Genes (5): CCR8, IDO2, IL33, ILF2, MAL

Column: 12920_2021_1085_MOESM1_ESM.xls-Table_S2-Unnamed_20
Genes (5): CD276, CX3CR1, LILRB1, LTA, PTGES

Column: 12920_2021_1085_MOESM1_ESM.xls-Table_S2-Unnamed_21
Genes (6): CCR8, CD40, DOK2, HLA-F, SLC35F2, TNFRSF12A

Column: 12920_2021_1085_MOESM1_ESM.xls-Table_S2-Unnamed_22
Genes (6): CD6, HLA-G, IL21R, SCARB1, TNFRSF4, TNFSF12

Column: 12920_2021_1085_MOESM1_ESM.xls-Table_S2-Unnamed_23
Genes (6): AHCYL1, CD14, CSF3, HLA-DMB, PAG1, TNFSF14

Column: 12920_2021_1085_MOESM1_ESM.xls-Table_S2-Unnamed_24
Genes (6): BLNK, HHLA2, HLA-DPA1, LAX1, SOCS2, TNFSF4

Column: 12920_2021_1085_MOESM1_ESM.xls-Table_S2-Unnamed_25
Genes (5): BMP3, CD244, ETV7, IFIT3, PLEK

Column: 12920_2021_1085_MOESM1_ESM.xls-Table_S2-Unnamed_26
Genes (5): BCL2L1, CD274, CX3CL1, PIK3CD, RETNLB

Column: 12920_2021_1085_MOESM1_ESM.xls-Table_S2-Unnamed_27
Genes (5): BMP5, HAVCR2, IFIT2, RRAGB, SLAMF1

Column: 12920_2021_1085_MOESM1_ESM.xls-Table_S2-Unnamed_28
Genes (5): ACSL4, CD27, CXCR2, ISG15, XCL1

Column: 12920_2021_1085_MOESM1_ESM.xls-Table_S2-Unnamed_29
Genes (5): BTLA, CHRNA6, GPR171, OAS2, TNFRSF10D

Column: 12920_2021_1085_MOESM1_ESM.xls-Table_S2-Unnamed_30
Genes (5): BATF, BMP2, LGALS9, REL, XCL2

Column: 12920_2021_1085_MOESM1_ESM.xls-Table_S2-Unnamed_31
Genes (5): CXCL14, LAX1, OAS3, TBX21, TMIGD2

Column: 12920_2021_1085_MOESM1_ESM.xls-Table_S2-Unnamed_32
Genes (5): ADPRH, CCL28, CD2, CD28, CD44

Column: 12920_2021_1085_MOESM1_ESM.xls-Table_S2-Unnamed_33
Genes (5): CD48, CD53, CXCL3, PPARG, TNFRSF4

Column: 12920_2021_1085_MOESM1_ESM.xls-Table_S2-Unnamed_34
Genes (5): ANKRD10, BMP6, BST2, KLHL6, TNFRSF25

Column: 12920_2021_1085_MOESM1_ESM.xls-Table_S2-Unnamed_35
Genes (5): CCL21, CD274, CD40LG, OAS1, SLAMF6

Column: 12920_2021_1085_MOESM1_ESM.xls-Table_S2-Unnamed_36
Genes (5): ADORA2A, CASP1, CD40, CXCL9, NOX1

Column: 12920_2021_1085_MOESM1_ESM.xls-Table_S2-Unnamed_37
Genes (5): CCL23, LY75, PLA2G2A, SIT1, VTCN1

Column: 12920_2021_1085_MOESM1_ESM.xls-Table_S2-Unnamed_38
Genes (5): CD160, IFIT1, IL6, NPTN, TNFRSF4

Column: 12920_2021_1085_MOESM1_ESM.xls-Table_S2-Unnamed_39
Genes (5): CD44, CD79A, IFITM3, SSTR3, TNFRSF18

Column: 12920_2021_1085_MOESM1_ESM.xls-Table_S2-Unnamed_40
Genes (5): CD247, GRSF1, IL17RD, IL1RN, TNFSF18

Column: 12920_2021_1085_MOESM2_ESM.xls-Sheet1-Gene_name
Caption: Figure 1 presents a flow diagram of this study, and **2**  Additional file 2. 259 Ferroptosis-related genes
Genes (240): ABCC1, ACO1, ACSF2, ACSL3, ACSL4, ACVR1B, AGPAT3, AIFM2, AKR1C1, AKR1C2, AKR1C3, ALB, ALOX12, ALOX12B, ALOX15, ALOX15B, ALOX5, ALOXE3, ANGPTL7, ANO6, ARRDC3, ASNS, ATF3, ATF4, ATG13, ATG16L1, ATG3, ATG4D, ATG5, ATG7, ATM, ATP5MC3, ATP6V1G2, AURKA, BACH1, BAP1, BECN1, BID, BMAL1, BNIP3, BRD4, CA9, CAPG, CARS1, CAV1, CBS, CD44, CDKN1A, CDKN2A, CDO1, CEBPG, CHAC1, CHMP5, CHMP6, CISD1, CISD2, CS, CXCL2, CYBB, DDIT3, DDIT4, DNAJB6, DPP4, DRD4, DRD5, DUOX1, DUOX2, DUSP1, EGFR, EGLN2, EIF2AK4, EIF2S1, ELAVL1, EMC2, ENPP2, EPAS1, FADS2, FANCD2, FBXW7, FH, FLT3, FTH1, FTL, FTMT, G6PD, GABARAPL1, GABARAPL2, GABPB1, GCH1, GCLC, GDF15, GLS2, GOT1, GPT2, GPX2, GPX4, HAMP, HAVCR1, HBA1, HELLS, HERPUD1, HIC1, HIF1A, HILPDA, HMGB1, HMOX1, HNF4A, HRAS, HSD17B11, HSF1, HSPA5, HSPB1, IDH1, IFNG, IL33, IL6, IREB2, ISCU, JDP2, JUN, KEAP1, KLHL24, KRAS, LAMP2, LONP1, LPCAT3, LPIN1, LURAP1L, MAFG, MAP1LC3A, MAP3K5, MAPK1, MAPK14, MAPK3, MAPK8, MAPK9, MIOX, MT1G, MT3, MTDH, MTOR, MUC1, MYB, NCF2, NCOA4, NF2, NFE2L2, NFS1, NGB, NNMT, NOS2, NOX1, NOX3, NOX4, NOX5, NQO1, NRAS, OTUB1, OXSR1, PANX1, PCK2, PEBP1, PGD, PHKG2, PIK3CA, PLIN2, PLIN4, PML, PRDX1, PRDX6, PRKAA1, PRKAA2, PROM2, PSAT1, PTGS2, RB1, RELA, RGS4, RIPK1, RPL8, RRM2, SAT1, SCD, SCP2, SELENOS, SESN2, SETD1B, SIRT1, SLC1A4, SLC1A5, SLC2A1, SLC2A12, SLC2A14, SLC2A3, SLC2A6, SLC2A8, SLC38A1, SLC3A2, SLC40A1, SLC7A11, SLC7A5, SNX4, SOCS1, SP1, SQSTM1, SRC, SRXN1, STAT3, STEAP3, STMN1, TF, TFAP2C, TFR2, TFRC, TGFBR1, TLR4, TMBIM4, TNFAIP3, TP53, TP63, TRIB3, TSC22D3, TUBE1, TXNIP, TXNRD1, UBC, ULK1, ULK2, VDAC2, VEGFA, VLDLR, WIPI1, WIPI2, XBP1, YWHAE, YY1AP1, ZEB1, ZFP36, ZFP69B, ZNF419
